Source: Rummagene, which extracts columns of genes from supplementary tables. Genes are given as human symbols even where the study used another organism, and not in the table's order.

Genes (11): F12, F9, F11, F7, MAMLD1, F2, F3, F10, F5, F8, ATP5PF
Column: biomimetics-10-00638.nxml-Table_4-Functions

Paper: PMC12467668
